Paper: PMC6767568
Gene lists read by software from the paper's tables and supplementary files (Rummagene). Names were converted to human gene symbols, whatever the organism studied; row order is not kept.

Column: IJC-145-1946-s001.doc-0-Primer_names
Caption: designed in the Genbank database. The utilized primers are listed in Supporting Information Table **S1**  Figure S1 (A) Representative monoclonal images of CAFs. (B) White light and immunofluorescence images of B16‐GFP and CT26‐GFP cells.Figure S2. The expression level of α‐SMA and CXCL5 in 3T3 cells treated with recombinant TGF‐β protein were detected by western and the normalized protein expression was analyzed by Image J.Figure S3. The expression level of α‐SMA and PD‐L1 in mice melanoma and CRC xenograft tumor tissues were detected by IHC and evaluated as the method described in Materials and Methods section.Table S1: Primers for qRT‐PCR used in the experiments  Click here for additional data file
Genes (34): CCL1 CCL11 CCL2 CCL21 CCL22 CCL5 CD274 CD34 CD44 CXCL1 CXCL10 CXCL12 CXCL2 CXCL3 CXCL5 CXCL9 GAPDH IL10 IL6 MMP10 MMP11 MMP12 MMP13 MMP15 MMP19 MMP2 MMP24 MMP27 MMP28 MMP3 MMP7 MMP8 MMP9 PROM1
